Gene lists read by software from the paper's tables and supplementary files (Rummagene). Names were converted to human gene symbols, whatever the organism studied; row order is not kept.

Genes (10): PSMD1, RPS13, RPS15, RPS17, RPS18, RPS19, RPS20, RPS21, RPS23, RPS5
Column: foods-13-03617.nxml-Table_3-Samples

Paper: PMC11594120
